Source: Rummagene, which extracts columns of genes from supplementary tables. Genes are given as human symbols even where the study used another organism, and not in the table's order.

Genes (15): SCP2, PPARGC1A, NGFR, ATG12, ABCD3, AGPS, CD36, PEX1, PEX3, MITF, AXL, PEX2, DNM1L, PEX13, FAR1
Column: jci-133-166644-s130.xlsx-Figure_4A-Unnamed_0
Caption: Supporting data values

Genes (14): FAR1, PPARGC1A, PEX1, PEX3, PEX13, PEX2, CD36, AGPS, DNM1L, UGCG, ATG12, GBA1, ABCD3, SCP2
Column: jci-133-166644-s130.xlsx-Figure_4B-samples
Caption: Supporting data values

Genes (11): PEX2, PEX1, ATG12, PEX13, UGCG, ABCD3, AGPS, FAR1, DNM1L, PEX3, SCP2
Column: jci-133-166644-s130.xlsx-Figure_S6A-CD36
Caption: Supporting data values

Genes (1386): RECK, DENND5B, ANGPTL4, UEVLD, SMG8, CDKN2D, ACP6, BORCS5, WDR62, TMEM268, TEAD4, NGFR, TNC, ST6GALNAC2, EXOG, MAFG, TYW5, SLC66A1, RALGDS, LIMD1, BICD2, HMGCL, UNC5B, GTF2E2, KIAA0586, ENOSF1, RAB24, ECM2, ATG4A, PCDHGA11, FOXO1, PIMREG, DDIAS, SEL1L3, TRIM35, ATOSA, JUP, FOSL2, CCDC159, PXDC1, CIC, MANBA, PIAS3, GEMIN5, LRRC42, LRP12, PKMYT1, CD83, SSC5D, PIGB, DTD2, SPIRE1, ITPRIPL1, ZNF780B, PLA2G4A, TLE2, DYRK2, PDK3, SS18L1, SGK3, ZER1, SLC9D1, TRAIP, WDR27, VCF1, EXOSC6, YEATS4, FLYWCH1, TRIP10, BUB1, AFAP1L2, MCM10, LTBP4, JRKL, ZNF217, ETAA1, DMKN, CLIP2, KLHL28, IER3, GLYR1, MED6, CKAP2, GTPBP10, LRIG2, KIF20A, CC2D1B, DIPK1A, TSEN54, FANCG, KLF9, FRMD5, SLC35A3, PLEKHG2, ARMCX4, CXCR4, BAMBI, SGSM2, ORC6, COMMD8, PFKFB3, DDR1, MAPK9, ATPAF1, RBBP9, IQCB1, FKBP1C, NPAS3, ZNF444, RNASEL, ATXN2L, WASF1, CMTM5, MKS1, MNAT1, CARMIL1, TESC, TATDN2, H2AJ, LMF1, NAA40, HDAC7, KIAA0753, GNG7, TTLL3, TRAPPC6B, TBC1D8, LMBRD2, ZFP82, ZBED8L, IFT140, TOB2, GCNT2, SERTAD1, SETD3, PANK4, THUMPD3, MEGF8, TBC1D10A, BLM, EZH1, STK35, CHRDL1, CDC37L1, KIF4A, DCLRE1C, ABHD17B, MCTP1, CEBPB, TRAF7, KIF1C, ASPM, HACD1, VPS18, FAM174B, CCP110, MYO1D, RALGAPA1, PTPN9, ULK1, SCARF2, SGO1, ZNF263, PLN, OXCT1, IPO8, KREMEN1, ARHGAP31, MXD3, BBS9, FGF1, IFIT5, BBOX1, ZNF232, FIRRM, BCR, CCNE1, IL6R, USP37, ABLIM3, GOPC, BORA, TRIP13, MTMR4, ATMIN, C18orf54, KLF11, MAP2K6, RGS4, B3GLCT, SLIT2, CUTC, PLEKHA8, IQCK, TICRR, TBC1D25, MASTL, RBM45, PALM2AKAP2, FHL3, MX1, PCYT1A, SPC25, NDN, CRAT, KAT2B, ZBTB40, RIGI, CCNG2, SH3PXD2A, CENPF, KCTD14, CLSPN, HMGXB3, PRR11, DDX28, SMC2, RIPK1, HSD17B14, GINS2, BANP, PRR5L, PERP, RRM2, BST2, MUTYH, CPEB2, TBCD, ZNF331, NUDT16, HCN1, NRM, GFRA3, RNF175, ASCC1, NCAPG, DLGAP5, UNK, ARRDC1, PCYT2, SLC25A27, DPP3, PPP1R18, CITED2, DCAF5, LTBP2, TRPM1, GMPR2, ARAP3, CAMK2N1, CRIM1, DSCC1, NPC1, CDC45, UTP14A, NEDD4L, EIF4A1, CCDC51, RGS5, PSKH1, SERGEF, POLA2, ZFP62, YOD1, MTBP, MS4A7, LDB1, TPPP3, DTWD1, COQ2, GGA1, RYK, ABL1, TCF7L1, RAD51AP1, ABCC10, TYRP1, USP54, ERCC2, DONSON, MTSS2, CYGB, EFR3B, GPN2, ELMOD3, GOLGA8B, ACOX3, MAN2A2, ECT2, USP13, GPX8, B4GALT2, PRR3, F2RL2, TRERF1, EXO1, ZWINT, CDC14B, ZNF100, GTSE1, FOXD3, HACE1, VSNL1, ZNF701, TBC1D5, MPZ, RFNG, DLG3, MCCC1, PORCN, CDK1, OXNAD1, RASL12, FBXO8, RCN3, ANKRD46, DMWD, TXNDC16, SHROOM2, RNF144A, CCHCR1, TOE1, GPRIN3, AQP1, KCNE4, SAP30L, SMPD1, PKD1, CCN1, ITGB3BP, CHRNB1, SMARCD2, IGF1, PHETA2, MBD4, MAGI2, PRC1, BCAN, NUF2, POLR3B, ADGRG1, ZSCAN21, SMURF2, VRK1, DIAPH3, TTLL12, TRMT9B, LIMS2, RIC1, MBD6, MDC1, KIF20B, IMPA1, OGG1, PLEKHH2, LGR4, USP18, TRMT1, FBXO5, CDCA2, CDC6, HERC3, MTURN, KCTD9, CDCA5, RRAS, ZNF397, RBM43, GTF3C5, SLC26A6, TIMM8A, NFATC2IP, VHL, FAM111A, CRTC2, TCN2, SPDL1, ZNF446, LAMB3, KIT, BAIAP2L2, RNF123, WDR4, HMGXB4, ESRP1, TAF1, CLEC2D, PHKA2, ZNF714, METAP1D, SKA3, FNBP1L, USP2, ZNF26, USP12, SLC31A1, PTTG1, GJB1, ZNF493, CENPE, PCLAF, TDP1, CHST14, HMGCR, NUDT14, ADGRA3, TAPBPL, LMNB1, RINL, RBL1, LRRC7, SETD1B, RUFY2, ZNF770, RNF214, AURKA, HLCS, RHNO1, RECQL4, SGTB, PAPOLG, IFITM1, MYEF2, ZNF606, MSC, HAGHL, ARRB1, ZNF142, STIL, TPCN1, BCDIN3D, METTL22, TCFL5, APOC1, NKIRAS1, DHODH, SLC27A4, CREBRF, FBXL2, WDR37, CENPK, PEX39, CCNB2, ZNF766, CC2D1A, NEK2, CLEC1A, BUB1B, PNPLA6, CNTROB, TMEM203, WEE1, MPP1, TMEM45A, NADK, SAMHD1, CD36, EHHADH, CYRIA, DECR2, UBE2C, CFH, CIP2A, ZNF691, N4BP2L1, NCOR2, CCNB1, MSMO1, TMEM141, LPCAT3, ARHGEF28, RRAGB, GNPDA2, POC1A, TUT7, ZMAT5, ERF, GPSM2, CEBPG, TMEM267, PDE8B, COL1A1, GAA, B3GALT4, ACSL4, TK2, E2F1, NFATC3, AUH, ZNF197, CEP55, NPAS2, AP4B1, PTER, IFT70A, RBMS2, COA7, ABHD6, AHCYL2, KLF4, ARHGAP11A, ZSWIM1, IFT74, SLC26A2, CDKN1C, RAB21, SAMTOR, KIF21A, KRT18, PITPNC1, UCHL1, OIP5, ADGRG6, C1R, ERCC6L, KRABD5, IFIT2, HYLS1, PROS1, MCRIP2, PIF1, DOCK11, TM9SF1, GDAP2, ABRAXAS2, ABCA5, GSKIP, SNX22, SYNPO2, TMEM80, RFC3, RAD51, ITM2A, GRIP1, DMAC2L, BTBD6, CPAP, NCAPD3, CENPA, RAD18, TMEM176A, SHKBP1, SIRPA, RANGAP1, UBE2T, GREB1, NCKAP5L, INPP5B, CDKN2AIP, COL25A1, CNEP1R1, CYB561D2, DYM, MREG, BRCA1, IFT56, RPGR, PSMB10, DCAF17, SEMA3A, MLPH, ATAD2, PLA2G4C, FAAP100, LCORL, ATF6B, AGAP1, MBD2, BMERB1, ITPRIPL2, ATP1B2, FRS2, PYCARD, PLD2, HOXC9, NCAPH, ZNF700, EEFSEC, ZNF398, DLEU7, UTP15, POLD1, MAPK8IP3, FBXW7, TMPRSS5, MIER3, JMJD6, MCUB, SLITRK6, CERKL, GBF1, DEPDC1B, RNGTT, KIF18B, RRAGD, PBK, RAB11FIP1, C12orf43, HELQ, TBPL1, GPC1, CXCL8, HSD17B8, MSRB1, DEPDC1, SPR, TECTB, WDR53, PLXNA3, ZNF71, VAC14, TGFBI, PSMB8, TRMU, RCC1, ERMP1, AARS2, TK1, BAIAP2, E2F6, PEX13, L3MBTL1, TBC1D10B, RLF, RFC5, ZNF418, NDC1, RPS10, GJB2, PAGE2B, SKA1, SAMD1, PCDHB5, LMO7, DNAJC5, NEK3, SNX25, ELOVL6, IL13RA1, RAB8B, EMC9, RBSN, DBF4B, LARP1B, ADCK2, VPS13A, OLFM3, RPAP2, GPAM, MKI67, SLC25A38, MRRF, GLRB, APBA3, SRF, FLRT3, KRABD3, DCT, ALDH1A1, NUDT8, FANCI, SLC39A8, TDRKH, DNAJC18, NR1D2, ZNF415, SYNM, TBCCD1, AXL, SOX2, SLC66A3, RGS16, LOXL4, SMPD2, DNAL4, ZCCHC7, CSTF2, ABCA6, NR2F1, PHKA1, MFAP2, ATP10D, RIN3, FAM117B, CD58, TBKBP1, KNL1, FANCD2, FYCO1, TMOD1, MLLT11, XYLT1, ZKSCAN5, CPED1, TYW2, RIPK2, HOXD9, ANLN, ARK2N, PML, SGO2, KAT14, SPTLC2, ZNF586, THAP11, B3GALT6, CDCA3, KNTC1, ACVR2A, ZNF181, PDE12, SLC30A4, DHCR24, HSPBAP1, PLAGL2, ZNF92, CEP78, SLC33A2, UBA7, RNF139, MED16, SOBP, IGFBP3, SLC45A2, NANP, PGM2L1, EDRF1, SOD3, HKDC1, DTNB, GPR108, PARPBP, ABCA3, SMO, CA5B, POLH, TMEM176B, MKNK2, CSRNP3, CNTRL, TMEM116, SLC2A4RG, CEACAM1, CABLES1, ITGA10, IFI44, AIFM2, IGFBP6, TIMELESS, FDXR, IQGAP3, EVC, LRR1, L1CAM, ACOX1, GMPR, ADAMTS4, CEP97, TCF19, C4orf33, TMEM42, FABP7, PPARGC1A, MIGA1, CHAF1B, MAPT, RBBP8, COL3A1, CNKSR2, BAG5, CPVL, ZBTB24, HERC5, TMEM216, NSG1, ZNF536, STAT5B, FBXL15, NSUN4, RAB40B, LRRC23, USP36, SMPDL3A, CDCA4, POLD3, RARA, KHDRBS3, CDC20, CENPH, NBN, MON1B, TMEM184B, RAB3D, SHCBP1, INTS6L, C19orf47, SHMT1, SLC38A9, SLC25A14, CCDC77, KAT8, NFKBIZ, HJURP, NSDHL, NDC80, COG3, SPRING1, BARD1, PCNX1, IFT172, ZKSCAN3, ASB6, C18orf21, CHST2, TGM2, SMARCAL1, SLX9, KCNS3, SLC35E1, ZNF350, HMMR, COQ3, PLEKHG1, PLXNA2, TRIO, ZNF862, ULK2, CTHRC1, SH3BGR, SLC35C1, AKAP19, TUBA1C, LRP3, SALL2, PLA2G12A, ZFP64, SMIM8, PLXDC1, PLEKHA1, KIFC1, CCN2, CPT2, CDKN1A, STK17B, ECSIT, MMP16, ASNS, TTI2, FAM184B, FBLIM1, TROAP, RHBDD3, LEMD3, CHAF1A, MAD2L1, GLRX, SLC39A11, XRCC4, SPC24, KLHL36, TRMT2B, RIOX2, SAP130, TMEM62, SLC43A1, REXO4, CPEB4, BNC2, ABLIM1, ZNF584, MSRB2, FZD4, TPRA1, ZNF627, TCTN2, PLCG1, BACH2, STXBP4, SLC25A17, ROGDI, GBA2, ZNF507, HEY1, PHRF1, ABCA2, HELLS, RRP12, EXTL1, COG1, USP30, GFRA2, HOXB7, FRY, GFRA1, PPM1B, ZNF473, TENT5A, GATM, ADCK5, HDIP1, ECI1, PMEL, ERAP2, KLF12, PRMT9, PLEKHA4, RPTOR, FZD7, EFNA1, OLFML2A, NAB2, MEX3C, SHISA2, TMEM71, MGAT4A, KDM3B, HSF4, REEP4, ODC1, CTXND1, CENPN, CDC25C, CDK5RAP2, NUFIP1, PARP10, TEFM, EIF4E3, USF3, FCHSD2, HES6, OPA3, CKS2, CENPL, SAMD4A, KIF15, WFS1, FURIN, ANXA3, PPP3CB, RETREG1, ASB13, IDUA, NPEPL1, OCEL1, ERRFI1, FAM76A, NIPA1, PLK1, NAALADL2, SCRG1, CPOX, CILK1, POFUT2, DTL, ZNF521, MCM2, CELF2, SRC, RANBP6, RFK, ZFAND2A, RTN4IP1, RACGAP1, RNF185, CFAP68, ATP7A, KIF2C, SLC1A4, RTTN, CEP135, MTG1, NQO1, PLEKHH3, EDNRA, CCDC137, IL10RB, KIF18A, SLC24A5, ESCO2, CYSLTR2, LOX, INIP, PDPK1, COL24A1, COMTD1, TMEM67, TMCC2, ZBTB21, NOTCH3, POGLUT3, KAT6B, TDP2, C21orf58, MTHFD2L, CCDC66, P2RX7, INO80, ANKRD37, IFIT3, RNF220, CDC7, DCLK1, DAGLA, RPUSD1, GLIPR1, CEP70, CEP152, LIN52, PRDM4, GFOD2, PIK3IP1, STAT5A, PDGFRB, EBPL, FEM1C, C4orf46, WWP1, RMC1, DHRS4L2, CDKN3, RC3H2, PLXNB3, SEMA3E, OTUD5, FIG4, CBLB, SHC4, ADAMTS3, SLC35F5, MVB12B, MIS18BP1, SLC26A4, FAM114A2, ZWILCH, DDX20, SERPINE1, ZNF93, TPCN2, SEC61A2, FCGR2A, MYBL2, HECA, WDCP, EDA2R, PTPN21, CCSAP, PABIR2, RSPO3, TCAIM, SBSPON, NDE1, CIT, SIPA1L1, DNAJC24, MAP3K20, ATAD5, LRRC8A, LPIN3, TAF3, SEMA4B, ADA, GINS1, PAXIP1, XRCC2, LGALS12, KHK, H2AC25, DMPK, PLK4, FAM193A, PAQR3, NCAPG2, ZNF608, RETSAT, OAS1, SCLT1, CYP3A5, MPHOSPH9, ERCC6L2, DPP9, RPP40, USP38, IFT38, GLE1, NECAB3, NAGPA, POGLUT2, PARD3, SACK1D, DOP1A, C1QTNF1, BRCA2, NLE1, ADCY6, TMEM234, WDSUB1, CENPW, ZNF654, ALYREF, NEMP2, C1QTNF3, UQCRHL, PRRX1, INSC, STEAP1B, PDZRN3, TTYH1, ZBTB45, SPHK2, TPX2, WIPF2, PARP9, NPAT, PINX1, NOL6, EIF5A2, EVA1A, HIVEP1, MBP, SHFL, COPG2, XPR1, BRD1, YPEL2, FBXO46, CDCA8, ASF1B, LGI2, ZC3H12C, FAM78B, INTS5, CCDC127, FES, TYSND1, MTFMT, CRY1, RINT1, GYG2, PCDHB2, NBEA, DUS4L, ITGA2, PSAT1, SCUBE3, CSGALNACT2, CKAP2L, CCNA2, TSHZ1, SLC13A3, MTERF2, FAS, EFNA4, ITGA5, HIF1AN, LACTB2, TMEM127, URB1, MET, MMACHC, L3HYPDH, BCAT2, DVL2, KIF11, WDR19, FIBIN, SPAG5, SYCP2, VPS37B, KDM7A, KCTD12, ARRDC4, SNIP1, GTF2E1, RELCH, MEGF9, FAM89B, NOP14, ZNF28, NEIL3, MAPKAPK3, ZNF526, INO80C, RAPGEF6, TMEM39B, FIGNL1, METTL15, B9D1, NACAD, PGPEP1, CNKSR3, MELK, MRE11, SH2B3, GAREM1, NFX1, PIK3R1, CBL, ATP13A2, NLGN3, KLHDC4, ATG101, MAPKAP1, ZNF304, PRICKLE2, ZNF134, KLF13, VTI1A, PACC1, TRIM3, TAF10, IL12RB2, SLC22A17, SCIN, ATP1A2, NUSAP1, DCBLD1, NOM1, UBP1, ZBTB17, SEMA4F, HIRIP3, SFT2D2, SLC2A10, DHX32, YPEL1, TRIM63, PDSS2, CDH3, NIBAN2, BBS2, GRB10, BLOC1S5, POC1B, TBCK, CDIN1, ATP8B1, TTF2, PLA2G15, TBC1D17, ITGA4, TTK, ISG15, ARHGEF10L, CRTAC1, TMCO6, FMO4, ZSCAN30, FOXM1, CHMP4B, CLCN5, RMDN3, CPT1C, TAPT1, PDGFD, TCEANC2, DYNC2H1, OR11A1, CDH6, PPM1M, SLC9A8, CFAP298, TMEM187, ZDHHC14, COL20A1, STT3B, ARHGAP10, SFXN4, UCP2, NLN, AURKB, MTMR11, NMT2, HAUS3, NEMP1, NUP188, MBLAC2, IGDCC4, CEP43, TANGO6, IL1RAPL2, FASTKD3, BGN, EDEM1, PILRB, TAOK2, HMGB2, TRIM37, CNR1, TTR, TSLIG3B, DGAT1, RAB27A, TTN, ENPP1, ZNF32, AGFG1, IFI6, TACC3, ANGEL1, IRF4, PPRC1, KNSTRN, CCDC71L, NAV2, RLIG1, PFDN6, MRGPRX3, CNN2, CENPM, ZW10, CDKN1B, IL1RAPL1, THAP8, MYO18A, SLC41A3, H2AC6, MICALL1, GNA12, SLC47A1, INAFM1, DDAH1, SMAD3, CENPU, MKNK1, SLC15A4, RDH13, PDPR, TM4SF1, NFRKB, ZNF250, ATP6V0A1, SLC38A7, HSPB7, NUDT15, UVRAG, KRCC1, GPC3, PDE7A, ZGRF1, ESPL1, SUV39H2, MXRA7, UBE2S, ERGIC1, USP6NL, HMGB3, TEX2, GBP4, UTP3, KIF23, C11orf68, MOB2, ZNF44, TOP2A, TEX30, CACFD1, VPS13D, ISOC2, GTF2IRD1, RAB30, ACVR1, FABP5, SNX11, LIN9, DBF4, IFI35, KIF14, EEIG2, IFIH1, ENKD1, DCAF12, FRA10AC1, PACS2, PCCA, PLAAT4, PPP2R3A, ZNF136, CCNF, BIRC5, NRXN1, SUOX, COL9A3, GDPD5, RAP2C, RFWD3, GLCE
Column: jci-133-166644-s129.xlsx-CIBERSORTx_Job2_scgene-expressi-Supplemental_Table_7_Melanoma_cell_state_gene_expression_matrix
Caption: Supplemental table 7

Paper: PMC10575734
